Paper: PMC6028258
Source: Rummagene, which extracts columns of genes from supplementary tables. Genes are given as human symbols even where the study used another organism, and not in the table's order.

Column: 907.nxml--Unnamed_0
Caption: the variant is located in. Each variant was annotated as intergenic, S, or NS (**Table 3**)  Number of polymorphic and fixed SNPs per gene, and results of the degree of selection and McDonald–Kreitman test (α)GeneGAGE4CT47A4CT45A5SPANXB1BPY2CDYDAZHSFYPRY all exonsRBMY1A1XKRY
Genes (7): DAZ1, CT45A5, BPY2, GAGE4, CT47A4, RBMY1A1, SPANXB1
